Paper: PMC6023775
Source: Rummagene, which extracts columns of genes from supplementary tables. Genes are given as human symbols even where the study used another organism, and not in the table's order.

Column: NIHMS934076-supplement-1.xlsx-Primers_and_antibodies-Supplementary_Table_S1
Caption: PKA were immunoprecipitated. An increased association of EZH2 and PKAcα was determined (Fig.1A and **Supplemental Fig. S1A**)
Genes (24): APOBEC3D, APOM, ATP5PO, CDHR3, COX7B, CREB1, EEF1A1, EZH2, GAPDH, IL6R, MT-ATP6, MT-ATP8, MT-CO1, MT-CO2, MT-CO3, MT-ND1, MT-ND2, MT-ND3, MT-ND4, MT-ND5, MT-ND6, PARP1, STAT3, TFAM
